Gene lists read by software from the paper's tables and supplementary files (Rummagene). Names were converted to human gene symbols, whatever the organism studied; row order is not kept.

Genes (7): CLIP4, ALDOA, HSPD1, ATM, GAPDH, APC, HSPA5
Column: 1477-5956-4-13.nxml--Gene_Symbol
Caption: could be identified to a confidence of P < 0.05 are listed in Table **1**  Identification of several proteins unique to one or more samples. Only those for which a MOWSE score of >65 (p = 0.05)for PMF or >34 (p = 0.05) for MS/MS and for which matching sequences spanned the entire sequence are reported. The experimental pI is the measured pH value for the first dimension fraction. The # Seq. Matched represents the number of fragments matching peptide sequencesER60 HSPA5 VIMEHSPA5HSPA8 HSPA5 ENOAHSP60ATMH2B.1RPL9 RPS18APCALDOAGAPDHRUVBL/CHTF18RSNL2AKR1B1 ATPB

Paper: PMC1534010
